Paper: PMC5520963
Gene lists read by software from the paper's tables and supplementary files (Rummagene). Names were converted to human gene symbols, whatever the organism studied; row order is not kept.

Column: v1.xml-Table_1-Marker
Genes (9): MRC1, FCGR3B, CD80, CD14, ITGB2, CD4, CD86, CD163, CD209
